Paper: PMC11584403
Gene lists read by software from the paper's tables and supplementary files (Rummagene). Names were converted to human gene symbols, whatever the organism studied; row order is not kept.

Column: 43018_2024_773_MOESM2_ESM.xlsx-S2_Germline_Variants-Unnamed_1
Genes (10): ATM, TRIM37, RECQL4, GBA1, POLE, BRCA2, FANCG, SMARCB1, BRIP1, ERCC2
